Paper: PMC7836399
Gene lists read by software from the paper's tables and supplementary files (Rummagene). Names were converted to human gene symbols, whatever the organism studied; row order is not kept.

Column: 1414-431X-bjmbr-54-3-e10152.nxml--Gene_symbol
Caption: Among the 32 DE genes, 18 genes were up-regulated and 14 genes were downregulated. **Table 2**  The 10 most significantly upregulated and most significantly downregulated genes in pediatric septic shock non-survivorsOLFM4CEACAM8C15orf48ELANEPRTN3DDIT4PRG2CD24RRM2CEP55MMEFGL2HCAR3LOC100134822CXCR2RGS2FCGR3BCPVLFFAR2HTATSF1P2
Genes (18): CD24 CEACAM8 CEP55 COXFA4L3 CPVL CXCR2 DDIT4 ELANE FCGR3B FFAR2 FGL2 HCAR3 MME OLFM4 PRG2 PRTN3 RGS2 RRM2
